Paper: PMC3942106
Source: Rummagene, which extracts columns of genes from supplementary tables. Genes are given as human symbols even where the study used another organism, and not in the table's order.

Column: 1559-0275-11-6-S5.xlsx-Sheet1-Unnamed_1
Caption: of all the proteins identified by lectin enrichment has been provided in Additional file **5**  Additional file 5A list of proteins identified by lectin affinity enrichment. This table includes a list of all the proteins identified by lectin affinity enrichment along with protein accession, gene symbol, protein description and post-translational modifications obtained from HPRD  Click here for file
Genes (290): A1BG, A2M, ABI3BP, ACAN, ACTBL2, ACTG1, ADAMTSL4, ADGRG6, ADIPOQ, AFM, AGT, AHSG, AJM1, ALB, AMBP, ANPEP, AOX1, APCS, APMAP, APOA1, APOA2, APOA4, APOB, APOC1, APOC2, APOC3, APOC4, APOD, APOE, APOF, APOH, APOL1, APOM, ARMC2, ATP13A5, ATRN, AXL, AZGP1, B3GALNT1, BCHE, BOD1L1, BTD, C1QA, C1QB, C1QC, C1R, C1RL, C1S, C2, C3, C4A, C4B, C4BPA, C4BPB, C5, C6, C7, C8A, C8B, C8G, C9, CARD10, CD109, CD14, CD163, CD44, CD55, CD5L, CD93, CDH5, CELSR1, CFB, CFH, CFHR2, CFHR3, CFHR4, CFHR5, CFI, CHI3L1, CHL1, CILP, CLEC3B, CLTC, CLU, CNDP1, COL1A1, COL1A2, COL3A1, COL6A3, COMP, COX5A, CP, CPB2, CPEB4, CPN1, CPN2, CRKL, CRTAC1, CSF1R, CST3, DBH, DCD, DCDC1, DCHS1, DDX56, DKK3, DNAI2, ECM1, EFEMP1, EIF2B2, EIF3A, EIF5B, EOMES, F10, F12, F13A1, F13B, F2, F5, FAP, FBLN1, FBN1, FCGBP, FCN2, FCN3, FETUB, FGA, FGB, FGFBP2, FGG, FLT3, FN1, FOXP3, FSTL1, GC, GGH, GOLM1, GP1BA, GPLD1, GSN, H1-10, H2BC5, H6PD, HABP2, HBA2, HBB, HGFAC, HP, HPR, HPX, HRG, HTRA1, ICAM1, IGFALS, IGFBP3, IGFBP6, IGLL1, IGLL5, INSR, INTS13, ISLR, ITGB1, ITGB7, ITIH1, ITIH2, ITIH3, ITIH4, JCHAIN, KDM7A, KDR, KIAA1614, KIF27, KIT, KLKB1, KNG1, KRT1, KRT10, KRT14, KRT2, KRT5, KRT6A, KRT9, LAMA2, LAMP1, LAMP2, LBP, LCAT, LCP1, LGALS1, LGALS3BP, LMAN2, LPA, LRG1, LRP1, LSG1, LTBP1, LTBP2, LUM, LYVE1, MASP1, MASP2, MCAM, MEGF8, MERTK, MMP2, MMP3, MRC2, MRPS34, MST1, MTHFD2, MUC4, MXRA5, NEO1, NPEPPS, NRP1, OLFM1, ORM1, ORM2, OSMR, PCCB, PCOLCE, PCYOX1, PDE4D, PEAK1, PGLYRP2, PI16, PIGR, PLG, PLTP, PLXDC2, PON1, POSTN, PRG4, PROS1, PROZ, PRPF39, PRTG, PTGDS, PTPRG, PTPRJ, PVR, PZP, QSOX1, RNASE1, ROCK1, RPE65, RPS6KA3, RTN4, S100A9, SCG2, SELENOP, SELL, SERPINA1, SERPINA10, SERPINA3, SERPINA4, SERPINA5, SERPINA6, SERPINA7, SERPINC1, SERPIND1, SERPINF1, SERPINF2, SERPING1, SFRP4, SHBG, SOD3, SOX30, SPARCL1, SPHKAP, SSC5D, SUN3, TBC1D1, TF, TFRC, TGFBI, THBS4, TIMP1, TIMP2, TMEM201, TNC, TNFAIP6, TNXB, TTLL1, TTR, UBR1, VASN, VCAM1, VCAN, VTN

Column: 1559-0275-11-6-S3.xlsx-Sheet1-Unnamed_2; 1559-0275-11-6-S2.xlsx-Sheet1-Unnamed_1
Caption: 124,**3**  Additional file 3A complete list of peptides identified in this study. This table contains all the peptides identified in the study along with peptide sequence, protein description, gene symbol, protein group accession, XCorr, Ion Score, modifications, charge, m/z (Da), MH + (Da), Delta mass (ppm) and retention time (RT)  Click here for file
Genes (663): A1BG, A2M, ABCB9, ABI3BP, ABL2, ACAN, ACTA1, ACTB, ACTBL2, ACTG1, ADA2, ADAMDEC1, ADAMTSL4, ADGRG6, ADIPOQ, AEBP1, AFM, AGT, AHSG, AJM1, AKAP6, AKR1A1, ALB, ALCAM, ALDOA, ALDOB, ALMS1, AMBP, AMY1B, ANG, ANGPTL2, ANPEP, ANXA2, AOC3, AOX1, APCS, APMAP, APOA1, APOA2, APOA4, APOB, APOC1, APOC2, APOC3, APOC4, APOD, APOE, APOF, APOH, APOL1, APOL3, APOM, ARHGDIB, ARMC2, ASGR2, ASPN, ATP11B, ATP13A5, ATP1A1, ATP2A3, ATP5F1A, ATP5F1B, ATRN, ATXN2L, ATXN7L1, AXL, AZGP1, B2M, B3GALNT1, B3GNT2, B4GALT5, BCHE, BGN, BLMH, BMP5, BOD1L1, BST1, BTD, C1QA, C1QB, C1QC, C1R, C1RL, C1S, C2, C3, C4A, C4B, C4BPA, C4BPB, C5, C6, C6orf132, C7, C8A, C8B, C8G, C9, CA1, CA6, CALM3, CAMP, CAPG, CARD10, CAT, CCN2, CD109, CD14, CD163, CD248, CD44, CD55, CD5L, CD84, CD93, CDH13, CDH5, CDK5, CEACAM19, CELSR1, CETP, CFB, CFD, CFH, CFHR1, CFHR2, CFHR3, CFHR4, CFHR5, CFI, CFL1, CFP, CHAD, CHI3L1, CHI3L2, CHL1, CILP, CILP2, CKAP5, CLCNKB, CLDN5, CLEC3A, CLEC3B, CLIC1, CLTC, CLU, CNDP1, CNTN1, COG3, COL15A1, COL18A1, COL1A1, COL1A2, COL3A1, COL4A1, COL4A2, COL5A1, COL5A2, COL6A1, COL6A2, COL6A3, COLEC10, COLEC11, COLEC12, COMP, COX5A, CP, CPB2, CPEB4, CPN1, CPN2, CPQ, CRISP3, CRKL, CRP, CRTAC1, CRY1, CRYAA, CRYAB, CRYL1, CSF1R, CSK, CSPG4, CST3, CTBS, CTSB, CTSD, CTSH, CTSL, CTSZ, CYB5R3, CYRIB, DAG1, DBH, DCD, DCDC1, DCHS1, DCN, DDX56, DEFA1B, DKK3, DNAI2, DNAI4, DPP4, DSC1, DSC2, DSC3, DSG2, DSP, DUS3L, EARS2, ECM1, EDEM1, EEF1A1, EFEMP1, EFR3B, EIF2B2, EIF3A, EIF5A2, EIF5B, ENG, ENO1, ENPP2, EOMES, ESPNL, EXTL2, F10, F11, F12, F13A1, F13B, F2, F5, F7, F9, FAH, FAM3C, FAN1, FAP, FASTKD3, FASTKD4, FAT4, FBLN1, FBN1, FBXW12, FCGBP, FCGR3A, FCN2, FCN3, FETUB, FGA, FGB, FGFBP2, FGG, FLG, FLG2, FLT3, FLT4, FMOD, FN1, FOLR2, FOXP3, FSTL1, FTL, FUBP3, FUCA1, FUCA2, GAPDH, GC, GCC1, GDI2, GFAP, GGH, GKN1, GLIPR2, GLRB, GM2A, GNPTG, GOLM1, GOT1, GP1BA, GPHN, GPI, GPLD1, GPX3, GSN, GSR, GSTO1, GSTP1, GUCA2A, H1-10, H2BC5, H4C9, H6PD, HABP2, HAPLN1, HAPLN3, HAVCR2, HBA2, HBB, HECTD4, HGFAC, HLA-A, HLA-E, HMCN1, HP, HPR, HPX, HRG, HRNR, HSP90AB1, HSP90B1, HSPA5, HSPA8, HSPG2, HTRA1, ICAM1, ICAM2, ICOSLG, IDH1, IGF1, IGF2, IGFALS, IGFBP2, IGFBP3, IGFBP4, IGFBP5, IGFBP6, IGFBP7, IGLL1, IGLL5, IHH, IL1RAP, IL21, IL6ST, INHBC, INSR, INTS13, ISLR, ITGB1, ITGB7, ITIH1, ITIH2, ITIH3, ITIH4, JCHAIN, JMJD4, KCTD12, KDM7A, KDR, KIAA0753, KIAA1328, KIAA1614, KIF16B, KIF27, KIT, KLKB1, KNG1, KRT1, KRT10, KRT14, KRT16, KRT2, KRT222, KRT31, KRT5, KRT6A, KRT77, KRT78, KRT85, KRT86, KRT9, KRTAP3-1, LAMA2, LAMA5, LAMP1, LAMP2, LBP, LCAT, LCN1, LCN2, LCP1, LDHA, LDHB, LGALS1, LGALS3BP, LMAN2, LMO7, LOX, LPA, LRG1, LRP1, LRR1, LSG1, LTA4H, LTBP1, LTBP2, LUM, LYVE1, LYZ, MAEA, MAN1A1, MAP3K5, MARCO, MASP1, MASP2, MB, MBL2, MCAM, MDH1, MEGF8, MERTK, MGAT4B, MGP, MINPP1, MMP1, MMP10, MMP2, MMP3, MMRN1, MMRN2, MN1, MRC2, MROH9, MRPS22, MRPS34, MSH4, MSN, MST1, MTHFD2, MUC4, MXRA5, MYOC, N4BP2, NAGLU, NBL1, NCAM1, NEDD4, NEO1, NFRKB, NID2, NOTCH1, NPC2, NPEPPS, NRP1, NUCB1, OAF, OGN, OLFM1, OMD, ORM1, ORM2, OSMR, OXR1, P4HB, PAK4, PAM, PARK7, PCCB, PCDH17, PCOLCE, PCSK9, PCYOX1, PDE4D, PDE8A, PDGFRL, PEAK1, PEBP1, PEBP4, PEPD, PFN1, PGAM1, PGK1, PGLYRP1, PGLYRP2, PHOX2B, PI16, PIGQ, PIGR, PKM, PLA2G7, PLCH1, PLEKHS1, PLG, PLIN3, PLTP, PLXDC2, PLXNB1, POLR1B, PON1, PON3, POSTN, POTEE, PPIA, PPIB, PPIC, PRAC1, PRAP1, PRDX1, PRDX6, PRG2, PRG4, PROC, PROCR, PROS1, PROZ, PRPF39, PRRC2B, PRSS2, PRSS3, PRTG, PSMA5, PSMA6, PSMB1, PSMB2, PSMB4, PSMB8, PTGDS, PTPRF, PTPRG, PTPRJ, PTPRK, PTPRS, PVR, PZP, QSOX1, RAB1B, RAD51D, RARRES2, RBP4, REG1A, REG3A, RGPD6, RIMS1, RNASE1, RNASE4, RNASET2, ROBO4, ROCK1, RPE65, RPL10A, RPL8, RPS6KA3, RPS9, RTBDN, RTN4, S100A8, S100A9, SAA1, SAA2-SAA4, SAMD4A, SBSN, SCG2, SCGB1A1, SDR16C5, SELENBP1, SELENOP, SELL, SERPINA1, SERPINA10, SERPINA3, SERPINA4, SERPINA5, SERPINA6, SERPINA7, SERPINB1, SERPINB6, SERPINC1, SERPIND1, SERPINF1, SERPINF2, SERPING1, SERPINI2, SFRP4, SHBG, SHH, SHROOM3, SIK3, SIPA1L1, SLC14A2, SLC3A2, SLPI, SOD2, SOD3, SORBS3, SOX30, SPAG9, SPARC, SPARCL1, SPHKAP, SPON2, SPP2, SPTB, SPTBN5, SSB, SSC5D, SSX2IP, STC2, SUN3, SVEP1, SYN1, SYNM, SYTL2, TADA2A, TAGLN, TAOK1, TBC1D1, TBC1D31, TBC1D8B, TCN2, TCP11, TEX15, TF, TFPI, TFRC, TGFBI, TGFBR3, THBS1, THBS3, THBS4, THY1, TIMD4, TIMP1, TIMP2, TMEM201, TMSB4X, TNC, TNFAIP6, TNS4, TNXB, TPI1, TPP2, TRAF6, TRH, TTC34, TTLL1, TTN, TTR, TUB, TUBA8, TUBB, TXN, TXNDC5, UBC, UBE3A, UBR1, UGGT1, VASN, VAT1, VCAM1, VCAN, VIM, VSIG4, VTN, WARS1, XPO5, YTHDF2, YWHAE, YWHAZ, ZAN, ZNF184, ZNF709, ZZEF1

Column: 1559-0275-11-6.pdf-3-Gene
Genes (10): ADAMDEC1, ANPEP, ASPN, CD84, COLEC10, DKK3, MMRN2, SPARCL1, THY1, VSIG4
